Paper: PMC9708595 (part 21 of 25)
Source: Rummagene, which extracts columns of genes from supplementary tables. Genes are given as human symbols even where the study used another organism, and not in the table's order.

Column: 41380_2022_1621_MOESM2_ESM.xlsx-S1-gene_sets-GO_0045202
Caption: All **1**  Supplementary tables
Genes (970): KCNQ5, TNR, PDYN, NETO2, PLAT, RAB10, ACHE, HIP1R, YWHAG, ATP6V1C1, MADD, KCNH1, CPLX3, TRIM9, SLC1A7, RAC1, NEFH, PICK1, ATP6V0A1, RPS13, SYDE2, ATP6V0D1, NCAM1, PPFIA4, EIF4G2, SCG2, NUFIP1, VPS11, SCN2A, ADORA2B, WNT3A, SV2B, NLGN1, EFNB3, CPT1C, ITGB3, FLRT3, CHRNA4, SYT1, OPRM1, NLGN4Y, STON2, GPC6, KCNC4, RAB21, KCNA4, FLOT2, PCDH15, HPCA, SYNJ2, GRIA3, SLC16A3, CLSTN2, CHRNA6, CACNA1C, DVL1, DLG2, TNC, NAPA, RPS9, TANC1, NPTN, CALB1, FILIP1, DACT1, SVOP, ALDOC, PPP1R9B, TAOK2, RAB26, RPS6, LRRC7, SYT5, PIN1, DNM1L, STXBP5L, ADRB2, STX16, PPP3CA, DGCR8, SLC18A1, SLC16A7, PTPRO, GABRG3, CDK5R1, PPFIA2, RPS19, CHRNA7, ITPR1, SCN10A, IL1RAPL1, MYO5A, ATP6V0A4, SLC6A9, ABHD6, CDH10, CDH6, TTYH1, LYN, CAPZB, CRKL, PRKCA, DRD5, LAMP1, ATP6V1D, ERBIN, VPS16, LAMB2, PRKACA, DVL3, ITGA2, EIF4EBP1, RGS7BP, CACNA1B, KCNA1, NGDN, BCL11A, CLTA, SCAMP1, DICER1, GPM6A, NCS1, WASL, HOMER3, GDI2, GRM1, MYH10, GABBR1, ARHGEF9, SLC1A6, CACNB4, CACNA2D1, CACNG7, RPL32, ATP6V0C, GABRA3, APBA1, SLC6A4, GLRB, DGKZ, NECTIN1, PNKD, WASF2, LRFN3, SLC6A17, GRIN3A, WASF1, STX2, CHRNA1, DMXL2, KCNMA1, KCNB1, EPN1, RPL27, OPRD1, FXR1, MARCKSL1, SNX1, ABHD17B, CADM3, SCN11A, DOC2A, RPL19, GAD2, PPP1CC, LAMC1, SHISA7, DCC, ACTBL2, RPS24, PHB1, CACNG5, UNC13A, CACNB1, AGAP2, PTPRZ1, CHRM2, LRFN4, RPL9, CACNA1E, PPP1R1B, FLOT1, YWHAE, ACAN, YWHAH, RPL36, KCNJ9, SLC2A3, GRIK1, SYNGR1, C1QL1, PLCB3, SYPL1, APOE, PPP3R1, ATP1A3, RAB17, PARN, RAPH1, TNIK, NPY1R, RIMS3, GLRA1, GABRE, SLC6A6, PTEN, RPS25, ATP6V1G2, ADAM10, CTBP2, RPS6KB1, NAPG, DTNBP1, SYT4, RPL24, NLGN2, ARHGEF2, ATP2B2, NLGN4X, RPL38, RAB14, ACTG1, MAGI2, STX12, GHSR, ABHD17A, PAK3, ATP6V1B2, DLG5, ABR, P2RX2, BTBD8, GNB5, PPM1H, C1QL3, CANX, GRIK5, GRIA2, KCNJ11, ERC1, RAB5A, EIF3B, SLC8A1, CASKIN1, SEPTIN8, SYN1, LRFN5, CACNG8, ADRA1A, SLC30A3, RPLP2, DGKI, RPL17, FUBP1, KCNAB2, TSC2, DAPK1, RPL27A, FMR1, GRIN1, SH3GL3, KCNC3, ACTR3, SEPTIN5, ROR2, EPHB2, SCN1A, SYT7, CNN3, ANXA1, SLC32A1, LRRTM3, NPTX1, USP46, WLS, CDKL5, SYNGR3, SLC17A7, SNAP47, DLGAP4, RGS14, PRKAR1A, EFNB1, RAPGEF4, GRM5, RPL5, INA, SLC6A2, VAMP2, LHFPL4, RGS7, NRXN1, SYNGAP1, HNRNPH1, RPS8, HNRNPAB, GRIA1, CDH2, APC2, HTR5A, TSC1, ATP2B1, SNAP25, GRM8, GABRB1, PRKAR1B, PTK2, BCR, RPL26, RPL6, ACTB, RAB3B, NUMB, RPL35A, ITPR3, LGI1, ELAVL2, RIMS2, PCDH8, SLC10A4, RPS3, GABRA4, CPSF2, ITGB4, GABRA1, PPP2R1A, PRKCG, CSPG5, DGKB, PFN2, RAPSN, VAMP4, P2RY2, STX7, RAB35, LPAR2, PUM1, RPL28, CNTNAP1, ERBB2, ARHGAP39, ABI2, CALY, ATP6V1G1, UBA52, SIPA1L1, JAK2, ADGRA1, CHRND, HTR7, ITPKA, VAPA, SNCB, ANKS1B, SLC6A1, RPS10, FZD4, SYT6, SEPTIN3, RPL35, RPL29, SCAMP5, EEF1D, RAB1A, ARPC2, RGS9, OPRK1, PSEN1, ATP6V1F, ARHGDIA, CHRNB2, LRRTM1, SLC2A4, RPL15, RNF10, ANXA5, PLCXD3, VAMP1, FGB, CHRNA3, ATP2B3, NSG1, CHRM4, GRIN3B, CRIPT, MYO5B, GRIP1, PCDH17, RAB7A, CLSTN1, PTPRT, RPL10A, SRC, SLC1A2, CPEB4, CADPS, SYN3, RPL34, CLSTN3, SYT11, RIMS1, GRIN2A, DAGLA, NTNG1, ADORA2A, GRID1, MYO9A, PLPPR4, GABRG2, CTNND1, GPER1, RBMX, EIF4EBP2, AKAP5, CAMKV, RAB27B, PABPC1, SEPTIN11, UNC13C, RPL8, LRRC4, MAL2, SRGN, RPS6KC1, NTRK2, MAGI1, CAPRIN1, LPAR1, YES1, CADM1, VDAC1, EEF1A2, RIMBP3C, ITGB5, NRG1, RPL36A, SORCS3, PTPRN2, EIF4G1, DLGAP1, RIMBP2, SNAP91, FYN, CYTH1, CTTNBP2, SPTAN1, GAD1, RPS15A, VHL, MPP2, PAK2, P2RX3, SLC6A8, MAGI3, SGTA, HOMER1, GIPC1, UNC13B, P2RY1, LIN7A, RAB4B, BSN, OLFM2, SEPTIN6, SLITRK2, CNTN2, NEFM, KCND3, RPLP1, RPL3, ZDHHC5, ITGA8, VPS33B, EPS8, RPL13A, RPL37A, RIMS4, ATP6V1E1, NEFL, KCNN2, SCRIB, DRD3, DNAJB1, KCNC1, CPEB3, ARHGEF15, RAB3C, AXIN1, ADAM23, RAB2A, CPEB1, FGA, PPP2R1B, DOCK10, TANC2, C1QL2, GRK3, FLNA, APOA4, NRCAM, IGF1, RPS27A, SHISA9, LIN7C, SYN2, GRID2, PRRT2, PIP5K1C, APBB1, GSG1L, FZD9, PCBP2, SLITRK3, GAPDH, VPS35, AKAP9, HAPLN1, ADRA2A, KCNJ2, DAG1, RPL31, BEGAIN, LAMA2, SHANK3, TMEM163, PTPRS, CNR1, SYNJ1, P2RX1, KLHL17, CHRM1, FGG, TRIM3, GRIA4, EEF2, RPS27, WFS1, EIF2S1, RPS23, VPS45, CACNG2, ARFGEF2, ACTN2, SLC6A3, HIP1, CABP1, LRRC4B, DBN1, TACC3, APH1A, ANO2, EEF2K, ATP6V1B1, ARFGAP3, CAMK2A, NEDD4, RPS4X, RPS16, BACE1, HNRNPA3, SEMA4F, SLC16A1, PRRT1, DROSHA, RPS11, GRM4, SYT10, CAMK1, GPC1, AGAP3, ATP6AP1, NCKAP1, VAMP3, RPS5, PTPRA, EPS15L1, SNAP23, SYNE1, DNM3, NR3C1, ITGA5, HTT, PURA, HNRNPA2B1, ADORA1, SLC8A2, MAP1LC3A, TRIO, DPYSL3, PSD, RPH3A, PRKCE, CAMK4, DNAJC5, RTN4R, DYNLL2, NETO1, SLC8A3, HTR3A, CNTN6, EIF4E, CACNA1H, RAB3A, ALK, SPARC, ITGA3, RPL13, GRM3, EIF4B, KPTN, RAB5B, DBNL, GRK2, TSPOAP1, SLC3A2, RAB11B, PSEN2, SV2A, EFNB2, PRKCD, IQSEC3, NOS1AP, LAMA4, PPP3CB, PFN1, PRKN, CYTH2, CTNND2, CDK5, LRFN2, SPARCL1, MPDZ, GABRA2, WASF3, STX3, ATG9A, RPLP0, CSNK2B, DLG4, RPL23, PENK, DLG3, CTNNA2, KALRN, HNRNPM, GPHN, RTN4, GRIPAP1, SNAPIN, EGLN1, CNTN5, GLRA3, ADGRL2, RPL23A, SPTBN1, PAK1, MYO6, SHANK1, AMPH, SYDE1, GABRA5, HTR2A, BCAN, GRIN2D, GABRA6, LRRK2, ADGRL1, SLC6A5, KCNA2, SHANK2, ARFGAP1, PPP2CA, CNTNAP4, DRD2, CACNA1D, APP, CHRNB1, KCNC2, PLCB4, DRD4, CDH9, PRKAR2B, SLC22A2, COMT, SPTB, PPP1CA, P2RY4, DNM1, ITSN1, SYT2, SPTBN2, SLC17A6, RPL14, NRP2, CLCN3, USP8, PPFIBP2, STXBP3, IQSEC1, ACTC1, CDH8, CBLN1, NOS1, RTN3, NTRK3, ABI1, RPL7A, MARCKS, ADGRB1, RPL10, YWHAQ, PTN, AAK1, SH3GLB2, PICALM, PPP2R2A, BCAS1, PCLO, RPS12, FARP1, SLC17A8, DNM2, CLTC, SLC6A11, LCK, GRIP2, EPHA3, DRP2, RPL18, CHRNA10, FXYD6, CPLX2, CALB2, EPHA4, RIMBP3B, LRRTM4, AKR1A1, RPS17, CALD1, PPP3CC, ATP8A1, RAB1B, GPC4, PTPRF, AGRN, ADD1, LZTS3, ADORA3, KCNJ6, AP1G1, TIAM1, ADRA2C, NCAN, RPL18A, C1QBP, FBXO2, CACNA1A, GABBR2, RPS3A, RAB8A, PTK2B, TPD52, YWHAZ, ATP6V1H, RAB18, ADD2, STXBP5, CHRNE, DISC1, NTNG2, KCNA3, DGKQ, RPL7, CNIH2, CDH1, ROGDI, OLFM1, STX6, SHISA6, SLC18A3, AP3D1, GRM7, SCN8A, EXOC3, DMD, DPYSL2, RPL21, NSMF, MAP2K1, RAB4A, SEPTIN7, CNKSR2, CRTC1, P2RX6, ANO1, ADD3, ELAVL1, RPS20, ADCY8, FBXO45, PTPRD, HNRNPK, PRKAR2A, RPS28, ACTR2, RPL37, CNTN1, RPS18, STX1A, FKBP1A, CHMP2B, RAB6A, VCPIP1, PLEKHA5, STX4, CLTB, ADAM22, RAB33B, CYFIP2, RPL22, GIT1, ATAD1, ARC, KPNA1, CDH13, SYT9, IGSF9B, GRIN2B, PHB2, KCND2, ITGB1, RPL4, RPSA, SNAP29, LAMA5, TENM2, TENT2, BIN1, RHEB, PRKCB, MARK2, RAB11A, ERBB4, GABRD, SYP, NAPB, RPS2, CYFIP1, LZTS1, CAMK2B, HCN1, MTOR, CPLX1, PPFIA3, EIF3A, EPS15, PAK5, RNF216, CDH23, AKAP1, PPP1R9A, CTNNB1, ARF1, RAB8B, PUM2, SGIP1, CDH11, HOMER2, EXOC4, PSENEN, GRIK4, LRRC4C, ADGRB3, CTTN, VCAN, ARHGAP44, GABRB3, CHRNA9, RPL11, KCNJ8, HNRNPD, SLC29A1, SLC18A2, FZD5, RPS14, PRR7, RELA, ABLIM3, RAB5C, SLC6A7, RPL30, CORO1A, NR3C2, KCNJ3, SYNPO, ATP2B4, MAPK1, IQSEC2, EHD1, HTR1A, FBXL20, RPS7, SYT3, NRP1, RPL12, VGF, SV2C, RAB6B, DLG1, FXR2, NLGN3, NSF, VPS18, FRMPD4, HTR1B, PACSIN1, SH3GL1, ABL1, EPHA7, ARPC5L, NPTX2, DLGAP3, CACNG3, PLD1, STAT3, VCP, SH3GL2, RPS15, MAPK10, HSPA8, PSD2, NCSTN, ERC2, QKI, CTBP1, SYNPR, BAIAP2, KPNA2, CPEB2, TAMALIN, EIF5A, ADCY1, RHOA, CLU, OPHN1, SLITRK1, HNRNPH2, RIMBP3, CASK, GABRB2, SNCA, LRRTM2, NECTIN3, ABL2, LRFN1, TUFM, GUCY1B1, RPS21, SLC30A1, CACNG4, AURKA, CHRM3, SEMA4B, RPS26, HAP1, DRD1, NRGN, CADPS2, GSK3B, DOCK1

Column: 41380_2022_1621_MOESM2_ESM.xlsx-S1-gene_sets-GO_0014069
Caption: All **1**  Supplementary tables
Genes (242): GRIP1, DTNBP1, TSC2, HOMER1, PAK3, GRIN3B, FRMPD4, PAK2, PPP1R9B, SLC6A9, GRIN2A, ABI1, KALRN, NETO2, DROSHA, KPNA2, CAMK1, CAMK2A, PTK2B, CHRM1, DISC1, RPS27, ADRA2C, GAPDH, CTNNB1, RPS19, CLSTN3, PTPRZ1, PLEKHA5, HNRNPD, PACSIN1, LRFN5, VHL, ACTN2, HOMER3, PTPRT, CAMK2B, DCC, SHISA9, GRID1, EFNB2, DRD5, SLC30A1, PTPRO, SH3GL1, RPS25, DBN1, LRFN4, NUMB, GRK2, TANC1, DLG4, ABR, GRM1, HOMER2, HNRNPH1, TANC2, RPL38, GSG1L, NOS1, NRG1, DAPK1, LRRC7, LRRTM3, STX1A, ADGRA1, AKAP5, CHRM4, GRIN2B, RGS7BP, RNF10, EPHA7, CTNND2, RPS6KC1, DGCR8, RPL4, RPL5, SCN8A, DICER1, ADGRB3, LRRC4, AKAP9, CACNG4, RHEB, KPNA1, ARF1, MAP2K1, LRFN1, MPP2, CTNND1, RPLP0, LRRC4B, SLITRK1, ABL1, CACNG8, RPL6, DRP2, ARHGEF2, RGS9, SHANK1, RPL8, CHRM3, SYNGAP1, SH3GL3, TACC3, PHB1, RPL14, ADCY1, CACNG3, GRIN1, RAPGEF4, MYO6, PIP5K1C, EEF2K, NR3C2, SHANK2, CLSTN1, PCBP2, GRIN3A, ADAM22, TIAM1, CPEB1, RPS13, GRIA2, HNRNPA2B1, GSK3B, EGLN1, RPL23, LRFN3, TAMALIN, OPRD1, RPS3, SLC16A7, RPS18, GRID2, HSPA8, PURA, PTPRF, CACNG2, PPP1R9A, EPS8, KCNAB2, HNRNPA3, CRTC1, LZTS1, GRIK5, RPS14, PSD, PLPPR4, DYNLL2, NETO1, MAGI2, ADRA2A, CABP1, CDKL5, ARC, EFNB3, CAPZB, ATP2B2, CHMP2B, LRFN2, RTN4, ABHD17B, MPDZ, MAPK1, BCR, EIF3A, RBMX, PLCB4, LZTS3, DNAJB1, FYN, RGS14, HNRNPM, GRK3, ERBB4, RPL18A, DLG1, CACNG7, DGKB, IQSEC2, GRIN2D, ITGA8, USP8, LRRTM2, NPTN, AURKA, RPL12, SLITRK3, NRCAM, TNIK, DGKI, BAIAP2, SNAP47, PAK1, CNIH2, DLG2, SHANK3, DLG3, SEMA4B, SHISA6, HNRNPH2, GRIA4, ABHD17A, INA, RPL30, CTNNA2, GRIA1, DGKZ, PRR7, NECTIN3, DNM2, SCRIB, ARHGAP44, EIF4G2, ANKS1B, SORCS3, STAT3, CNKSR2, VDAC1, DVL1, DLG5, DLGAP1, GRIA3, RPL10A, PHB2, IQSEC1, IL1RAPL1, LRRTM4, GRIP2, CHRNA7, TSC1, SEMA4F, DRD3, LRRC4C, SNX1, SLC16A3, CLSTN2, CRIPT, NR3C1, RPL7, AGAP3

Column: 41380_2022_1621_MOESM2_ESM.xlsx-S1-gene_sets-GO_0098793
Caption: All **1**  Supplementary tables
Genes (480): GRK2, RPS16, DNM1, RAB5A, RPL27A, CTNND1, PACSIN1, RAB10, AMPH, P2RX2, CASK, RPS28, PRKCE, ATP6V0A4, PRRT2, RPL6, RIMS2, RPL4, SYT5, CDH2, MAL2, ROGDI, ATP6V0D1, ADD1, DRD4, RAB3A, CACNA1B, PCDH17, AP3D1, GLRA1, APBB1, CNTN6, RPL26, CADPS, ADAM23, TSPOAP1, LRRK2, ANKS1B, AAK1, BACE1, SYT4, PSENEN, CSNK2B, PFN2, ATP8A1, SV2B, DRD5, HTR1B, RPL5, RAB4B, PNKD, EPHB2, NOS1AP, VPS33B, CTBP1, GRIK5, CADPS2, HTR2A, VPS11, VAPA, ADRA2A, RPL34, ATP2B1, GAD2, RPL22, SCN11A, HIP1, RAB5C, RPL10A, SLC17A6, CNTNAP1, SLC32A1, EFNB2, KCNA2, SYT7, RPL9, ARFGAP3, BSN, VAMP4, GABRB2, SLC6A4, ADORA1, DTNBP1, RPH3A, CLTA, PRKN, RPL27, RAB26, NCSTN, KCNJ11, DMXL2, ATP6V1D, VPS45, ERBB4, DNM1L, P2RY1, GAD1, GABRA3, RAB3C, LPAR2, SLC18A2, SLC6A5, SH3GL2, CHRM1, SLC30A3, SYDE1, GRIN2B, RPL32, VDAC1, UBA52, SNAPIN, SEPTIN3, MARCKS, P2RY2, PTPRD, HCN1, SLC29A1, NEFM, SYT10, HAP1, PPP1R9A, ERBB2, RAPH1, SLC6A3, SPTBN2, RIMBP2, KCNH1, NECTIN1, KCNC2, PPFIA2, SLC18A3, CASKIN1, DBNL, APP, SLC10A4, GNB5, PPP1CA, RAB5B, SLC17A7, HTR1A, RTN4R, STXBP5, NCS1, RPL23A, ITGA3, ATP6V1B2, CTNNB1, PPP3CC, SYPL1, RPL36A, RAB6B, ATG9A, PPFIBP2, FMR1, ADD2, KALRN, RPL13, CYTH1, YWHAH, ITSN1, RPL8, OPRM1, CANX, ADORA2A, ATP6V1E1, FBXO45, SYP, VPS18, CACNA1A, STX1A, CLTC, NSF, GPC4, AP1G1, SCN2A, LAMP1, KCNC3, CNTNAP4, SYT2, DRD1, TRIO, STON2, RPS26, APH1A, GABBR2, PFN1, KCNC1, NR3C2, PCDH15, CLTB, SNCA, SYT11, RPL7A, RPL18, ANXA5, PICALM, EXOC3, RPS12, NCAM1, SEPTIN5, CHRNA4, RPS5, PRKACA, SLC6A17, KCNQ5, RAB2A, IQSEC2, CNTN5, GABBR1, CALB1, KCNJ6, NRXN1, UNC13C, CTNNA2, RIMS1, STX12, CACNB1, CADM3, RPL35, UNC13A, RPS6, RPL37, KCNC4, RPS15A, SLC6A7, DOCK1, GPM6A, EFNB3, EPN1, SYT9, RPS27, RAB11B, LRFN3, ACTG1, RAB27B, ANO1, RAB4A, CPEB2, GRIA2, STX16, ATP1A3, GRIN2D, DVL1, CHRM4, STXBP5L, GRIK1, SCAMP1, GRIA1, ADGRL1, KCNA1, RNF216, PSEN1, PTK2B, SLC17A8, RAB14, CNTN1, CHRM2, PTN, ADCY8, CPLX3, VAMP2, RPL12, PRKCG, SYN2, RPS27A, SNAP47, GRK3, SYNJ2, RPL24, RPLP2, KCNA3, CADM1, DOC2A, YWHAG, WFS1, SYDE2, ATP6V1B1, NTNG2, ITPR3, GRIA4, EFNB1, GRIN3B, ADD3, STX7, CACNB4, PHB1, P2RX1, CLCN3, RPL37A, PTPRS, TNIK, EPHA4, ERC2, FLOT1, SLC1A2, GRIA3, RAB1A, GABRA2, CACNA1D, PIP5K1C, RAB35, NAPB, LPAR1, ATP2B3, APBA1, RPL7, ARHGAP44, RPL38, FLOT2, SLC6A9, RPL17, FXYD6, RAB6A, PTPRN2, RAB3B, CACNA1H, RPS10, NAPA, CDH9, DRD2, EPHA3, SEPTIN8, EPS15L1, CPLX1, EPS15, RIMBP3C, CACNA2D1, VAMP3, TRIM9, ANO2, BTBD8, PDYN, P2RX3, CHRNA6, RPL15, CHRM3, ITPR1, SYT1, SNAP91, BIN1, RPLP0, MYO6, KCNJ8, SNCB, STX6, SLC6A11, SH3GL1, CTBP2, IGF1, RPL36, RIMBP3B, RPL35A, GRM3, GAPDH, ATP6V0A1, OPRK1, RAB7A, ATP6V1H, SEPTIN7, SNAP25, RPL14, GABRA5, GLRA3, SGIP1, GUCY1B1, DISC1, SLC1A6, RPS11, SYN1, HTT, TMEM163, DNAJC5, ERC1, WLS, DNM3, SYNJ1, PPP1CC, SCG2, SV2C, GRIN1, CACNA1C, EXOC4, RGS7, RPL11, GIPC1, SYNGR3, OPRD1, ATP6V1C1, STXBP3, GRM4, SLC2A4, DGKQ, CNR1, NRG1, PPFIA3, HTR3A, RPS14, GRM7, KCNA4, PSEN2, ATP6V1F, MAGI1, RPL28, RPS24, PRKCA, RPL13A, GPER1, ITGA2, P2RY4, RPL29, OPHN1, RPL10, KCNJ9, CHRNB2, GRM8, ATP6V0C, RAB8B, NTNG1, ATP2B4, EHD1, C1QBP, UNC13B, VPS16, RAB33B, BAIAP2, DPYSL2, KCNJ3, RGS9, ATP6V1G2, MARCKSL1, NPTN, HNRNPAB, PRKCB, HTR7, ATP6AP1, RIMBP3, SYNGR1, SNAP29, SYN3, GRIK4, SCN1A, CPLX2, SV2A, SGTA, VPS35, GRIN2A, HSPA8, SVOP, SYNPR, SLC22A2, VAMP1, PCLO, SLC1A7, CDH10, SCAMP5, NEFL, NPY1R, CDK5R1, CAMK2A, ADRA1A, RPL23, RGS7BP, RPS13, ATP6V1G1, ATP2B2, SCN8A, ARFGEF2, SLC6A1, CACNA1E, DGKI, PLAT, PHB2, CHRNA7, SCN10A, KCNMA1, CALY, GABRB1, PENK, SEPTIN6, SLC6A2

Column: 41380_2022_1621_MOESM2_ESM.xlsx-S1-gene_sets-GO_0098839
Caption: All **1**  Supplementary tables
Genes (101): GRM1, CACNG2, NETO1, LRRTM4, KCNAB2, NECTIN3, ADRA2A, LRRC4C, ADGRB3, LRFN5, GRIN2A, LRFN2, RGS9, CACNG7, ERBB4, GRIA4, SLC30A1, GRIA1, DGKB, DGKI, SLC16A7, SLITRK1, NETO2, LRRTM3, PLPPR4, GRIN3B, CLSTN2, ADCY1, IL1RAPL1, DRD5, SCN8A, GRIA2, NRCAM, DLG2, SEMA4B, PTPRF, CLSTN1, DLG4, EFNB2, IQSEC2, GSG1L, EFNB3, LRFN1, GRIN2D, LRRC7, AKAP9, SEMA4F, CHRM4, CHRNA7, PTPRO, PTPRZ1, GRIN1, ADRA2C, CACNG8, CACNG4, ACTN2, SLC16A3, SCRIB, LRRC4, OPRD1, ATP2B2, CNKSR2, CACNG3, SLITRK3, MPP2, NPTN, ABHD17A, LRRC4B, DCC, VDAC1, ITGA8, GRIA3, LRFN3, CHRM3, SHISA6, CLSTN3, GRIN2B, PTPRT, GRIK5, GRID2, LZTS1, NRG1, LRFN4, SORCS3, LRRTM2, ABHD17B, ARC, EPHA7, PACSIN1, STX1A, ADAM22, RTN4, CHRM1, TIAM1, DRD3, SHISA9, RNF10, CNIH2, RGS7BP, GRID1, GRIN3A

Column: 41380_2022_1621_MOESM2_ESM.xlsx-S1-gene_sets-GO_0099061
Caption: All **1**  Supplementary tables
Genes (82): EFNB2, NRCAM, PTPRZ1, LRRTM4, CACNG7, CACNG4, CLSTN3, CHRNA7, LRRTM2, GRID1, LRRTM3, DRD5, CACNG3, LRFN4, SHISA6, LRRC4B, NECTIN3, GRIN2D, GRIA1, CLSTN1, GRIA2, GRM1, EFNB3, CACNG2, GRIN2B, LRRC4, CHRM4, ITGA8, GRIN3A, PTPRT, GRIN2A, GRIK5, SCN8A, SLC16A3, LRFN2, DCC, KCNAB2, VDAC1, SLC16A7, GRIN3B, CHRM3, GRID2, GSG1L, GRIN1, PTPRF, SORCS3, ADRA2A, ADCY1, CLSTN2, CNIH2, SHISA9, STX1A, ADRA2C, LRFN3, CHRM1, CACNG8, OPRD1, SLC30A1, SEMA4F, ATP2B2, LRFN1, LRFN5, GRIA3, ADGRB3, NPTN, ERBB4, ADAM22, GRIA4, SEMA4B, PTPRO, LRRC4C, SLITRK3, NETO1, NETO2, NRG1, PLPPR4, SLITRK1, EPHA7, LRRC7, RTN4, DRD3, IL1RAPL1

Column: 41380_2022_1621_MOESM2_ESM.xlsx-S1-gene_sets-GO_0042734
Caption: All **1**  Supplementary tables
Genes (128): SLC6A1, SLC1A2, STX1A, WLS, ADAM23, EFNB3, GRIA3, GABBR1, GABRA5, DRD2, EPHA4, SLC6A4, ATP2B3, MARCKSL1, EPHB2, CHRM3, DRD5, CACNA1C, SLC22A2, EFNB1, RGS7BP, GRIN1, GRIA2, GRM3, NCSTN, PTPRS, STXBP5, ADGRL1, CNTN6, PCDH17, KCNJ9, HTR1A, GPC4, KCNC3, SCN11A, ADCY8, KCNC4, SLC1A7, SCN1A, PTPRD, OPRM1, GRIN2A, DRD1, ATP1A3, EXOC3, LPAR1, ADORA2A, CHRNB2, ADRA1A, CNTNAP4, GRIK4, CHRM4, CHRNA6, GABBR2, CACNA1E, CDH9, PSEN2, SCN2A, SLC6A2, SLC6A11, GLRA1, CADM1, KCNC1, KCNH1, SLC6A3, KCNC2, RGS9, CDH2, KCNA4, ERBB4, GPER1, CYTH1, NCAM1, ANO2, HTR2A, NRXN1, KCNQ5, CTNNA2, KCNJ6, CHRNA7, KCNJ3, OPRD1, ADORA1, P2RX3, KCNA2, ERBB2, CHRM2, GLRA3, CHRM1, KCNJ11, GRIN2B, PRRT2, ANO1, CTNNB1, SEPTIN7, CADM3, GRM7, SLC6A9, DRD4, VAPA, FXYD6, SLC1A6, SLC6A5, GRIA1, KCNA3, HTR3A, SLC6A7, SNAP25, MARCKS, CHRNA4, PSENEN, CNTN1, APH1A, PSEN1, GRIK1, HTR1B, KCNA1, OPRK1, SYT7, CACNA1B, SCN10A, CNTN5, GRIK5, CNR1, NPY1R, HTR7, EFNB2, GRIN2D

Column: 41380_2022_1621_MOESM2_ESM.xlsx-S1-gene_sets-GO_0099056
Caption: All **1**  Supplementary tables
Genes (113): SLC1A2, NPY1R, EPHB2, CDH2, SCN2A, DRD1, CHRNA7, CACNA1C, SLC6A5, ADCY8, GABBR1, PTPRD, GRIA2, OPRD1, KCNC4, SLC1A7, STX1A, PRRT2, CHRNB2, KCNJ11, SLC22A2, HTR3A, KCNC2, CACNA1E, GRM3, GLRA3, CHRM1, ANO1, GRIK1, DRD4, ADGRL1, CHRM3, SCN10A, LPAR1, VAPA, GRM7, KCNA2, CNR1, KCNJ9, ADORA1, NCSTN, GLRA1, GRIN2D, GRIA1, DRD5, ADRA1A, SLC6A2, APH1A, SLC6A7, KCNQ5, KCNA4, ANO2, OPRK1, HTR1B, CHRM4, HTR1A, GPER1, SYT7, KCNJ6, GRIN2B, ATP2B3, OPRM1, PCDH17, PSEN1, GRIK5, GRIA3, CACNA1B, CNTNAP4, SCN1A, GABBR2, NRXN1, CADM1, WLS, CHRNA4, SLC6A9, SCN11A, ERBB4, CHRNA6, ADAM23, KCNH1, CHRM2, DRD2, HTR2A, NCAM1, ERBB2, PSENEN, KCNJ3, EPHA4, EFNB3, EFNB1, GRIN1, KCNC3, KCNA1, FXYD6, PSEN2, KCNC1, SLC6A4, CADM3, CDH9, SLC6A3, GRIK4, ADORA2A, ATP1A3, EFNB2, KCNA3, SLC6A1, P2RX3, GRIN2A, SLC6A11, HTR7, SLC1A6, PTPRS, GABRA5

Column: 41380_2022_1621_MOESM2_ESM.xlsx-S1-gene_sets-GO_0099055
Caption: All **1**  Supplementary tables
Genes (93): LPAR1, ITGB4, CACNA1H, CADM1, FLRT3, GRIK5, GRM1, PCDH8, ADORA1, SLC6A3, SLC1A7, STX4, ITGB1, SLC6A11, GABRE, SLC8A3, EPHA4, HTR2A, ADRA2A, PCDH17, KCNJ2, ADRA1A, GRIA1, FXYD6, KCNC3, OPRM1, SLC6A9, KCNC4, KCND2, LRRTM1, SLC6A6, KCNN2, SLC8A1, ADRA2C, CHRNA7, DRD2, DRD4, SLC6A8, HCN1, GABRB3, NRP2, ADGRL2, ITGA5, SLC6A1, NCAM1, CHRM2, PRRT1, KCNA3, GRIA2, CHRNA6, GRM3, EPHB2, P2RX1, GRM5, ABHD6, SLC8A2, GRIK4, SLC6A4, KCNA1, KCNA2, CACNG5, CHRM1, OPRK1, SLITRK2, NRP1, SLC1A6, CANX, KCNA4, GABRD, GABRA5, HTR7, CSPG5, NRCAM, GABBR2, ADGRB1, GRIA3, ADRB2, ATP2B2, CDH2, HTR3A, GPER1, ITGA3, CLCN3, GABBR1, NTRK3, CACNA1C, SLITRK3, DAGLA, CACNA1E, KCNC1, CDH9, DRD1, ADORA2A

Column: 41380_2022_1621_MOESM2_ESM.xlsx-S1-gene_sets-GO_0045211
Caption: All **1**  Supplementary tables
Genes (109): ITGB4, OPRK1, SLC8A2, ADORA1, GABBR1, FBXO2, ABHD6, ADRB2, GABRE, ITGA3, KCNA2, CLCN3, PCDH8, CACNG5, SLC6A1, ADRA2A, ADGRB1, LPAR1, GRM5, SLC1A7, GRIK4, CRKL, ADGRL2, CNTN2, GRM1, CNTN1, CACNA2D1, HTR7, SLC8A3, ITGB1, ADRA2C, SLC8A1, NRCAM, GRIA2, EPHA4, SLC6A3, SLC6A6, NRP1, P2RX1, ITGA5, SLC6A11, CACNA1C, PRRT1, GRM3, FARP1, GRIK5, SLITRK2, DBN1, KCNA1, SLC1A6, SNAP91, KCND2, CACNA1H, NRGN, GABRB3, DAGLA, CHRNA6, HTR3A, SLC6A4, CSPG5, CHRM2, DRD1, CACNA1E, DRD4, NTRK3, KCNA4, CANX, RGS7, KCNA3, GABRA5, SLITRK3, TENM2, KCNC3, HCN1, CADM1, GABRD, GRIA1, KCNC4, KCNC1, GPER1, CDH9, FLRT3, CHRNA7, SLC6A8, GRIA3, CHRM1, CTNNB1, KCNJ2, DRD2, HTR2A, STX4, HIP1, MAGI2, KCNN2, NCAM1, CDH2, ATP2B2, ADORA2A, NRP2, ADRA1A, PCDH17, GABBR2, MARCKS, LRRTM1, EPHB2, SLC6A9, OPRM1, FXYD6, CTNNA2

Column: 41380_2022_1621_MOESM2_ESM.xlsx-S1-gene_sets-GO_0048786
Caption: All **1**  Supplementary tables
Genes (89): SYDE2, KCNMA1, UNC13A, CACNA2D1, RIMBP2, CTBP1, NAPB, NTNG1, ATP2B2, GRIA4, TSPOAP1, SCN8A, P2RX1, P2RX2, CACNA1A, ATP2B4, NTNG2, APP, ATP2B1, ADRA2A, GABRA2, NECTIN1, DGKI, GABRB1, GUCY1B1, NAPA, ERC1, CTBP2, NR3C2, SYDE1, GRM8, ITGA3, GABBR1, LPAR2, CACNA1D, ERC2, PCLO, PHB2, NRXN1, P2RY4, P2RY1, GRM7, STX1A, CTNND1, CANX, RIMS2, GPM6A, PHB1, GRIA3, RIMBP3B, BSN, IQSEC2, TRIO, KCNJ8, CTNNB1, GRIN2B, VPS11, P2RY2, GABRA3, GRM4, SYT11, RIMS1, CDH10, FLOT1, GRIN2D, APBA1, CNTNAP1, RIMBP3C, ARFGAP3, ARHGAP44, CHRM2, CTNNA2, GABRB2, SNAP47, PPFIA3, VDAC1, GRIA2, LRFN3, GRIA1, GRIN3B, NPTN, HCN1, CACNA1H, CPLX3, RIMBP3, NRG1, GRIN1, C1QBP, FLOT2

Column: 41380_2022_1621_MOESM2_ESM.xlsx-S1-gene_sets-GO_0048787
Caption: All **1**  Supplementary tables
Genes (56): NAPA, KCNMA1, GPM6A, VDAC1, NAPB, CACNA1D, CACNA1A, GRIN3B, GABRB2, STX1A, HCN1, CDH10, NRG1, GRM7, NRXN1, NPTN, P2RX1, CHRM2, SCN8A, ATP2B1, P2RY1, GRIA3, PHB1, GRIA2, FLOT2, LPAR2, LRFN3, GRM8, P2RY2, DGKI, GRIA4, ATP2B4, CACNA1H, GABRA3, GRIN2D, APBA1, GRM4, ATP2B2, NTNG2, GABRA2, NECTIN1, GRIN2B, P2RX2, P2RY4, CACNA2D1, ITGA3, GRIN1, KCNJ8, CANX, ADRA2A, CPLX3, GABBR1, SYT11, GRIA1, NTNG1, GABRB1

Column: 41380_2022_1621_MOESM2_ESM.xlsx-S1-gene_sets-GO_0008021
Caption: All **1**  Supplementary tables
Genes (108): ATP6V0C, EXOC4, RPH3A, SCAMP5, ATP6V1G2, OPRD1, STX16, VPS45, ATP6V0D1, RAB3B, VAMP2, ATP6V1E1, SYN2, SYNGR1, SYT2, SLC32A1, PENK, RAB4A, ANXA5, RAB4B, SYNPR, ATP6V1H, DNAJC5, ATP6V1C1, CLTC, RAB26, SYP, AMPH, TRIM9, ATG9A, PTPRN2, SLC17A8, DMXL2, RAB10, ATP6V1D, STXBP5, SYT9, SLC18A2, SLC17A7, SLC17A6, ATP6V0A1, PRKN, STX7, SYNGR3, STX12, SCAMP1, VPS33B, SLC18A3, RAB5A, SGTA, SLC6A17, VAMP1, DTNBP1, SYT1, GAPDH, MAL2, SNAP29, ATP6V1G1, CLTA, DNM1L, WFS1, ATP6V1B2, CLCN3, BIN1, VAMP3, SNCA, SLC6A9, ATP6AP1, OPRK1, LAMP1, RAB35, SYT11, CLTB, RAB14, CPLX3, SYPL1, SLC6A7, SVOP, ATP6V1F, SV2C, SLC30A3, SYN3, SLC6A2, RAB27B, DOC2A, DGKI, RAB11B, TMEM163, RAB5C, MARCKSL1, RAB5B, STX6, RAB3C, SLC10A4, ATP6V0A4, SV2B, SNAPIN, SYN1, PDYN, RAB2A, STX1A, RAB3A, SLC22A2, SV2A, RAB7A, SH3GL2, ATP6V1B1, ATP8A1

Column: 41380_2022_1621_MOESM2_ESM.xlsx-S1-gene_sets-GO_0030672
Caption: All **1**  Supplementary tables
Genes (81): RAB5C, RAB26, DNAJC5, SLC22A2, SLC18A3, LAMP1, RAB3C, SLC6A9, CPLX3, RAB4B, OPRK1, PTPRN2, VAMP3, STX7, SLC17A7, BIN1, GAPDH, STX12, RAB35, SLC6A2, STX16, VAMP2, RAB3B, SV2C, RAB2A, SYNPR, SH3GL2, RAB14, SYN1, TMEM163, DNM1L, CLTA, ATP8A1, RPH3A, WFS1, SYT9, SNAP29, SYT2, RAB11B, SLC6A17, CLTC, SYT11, SGTA, SV2A, DTNBP1, RAB4A, SCAMP5, SYP, SLC17A6, RAB27B, VAMP1, SLC10A4, SLC32A1, RAB7A, SYNGR1, AMPH, ANXA5, DOC2A, RAB10, STX1A, SCAMP1, SYT1, SYPL1, SNCA, RAB5B, PRKN, SLC6A7, SYN2, CLCN3, STX6, CLTB, RAB5A, SV2B, SLC30A3, MAL2, SLC18A2, SYN3, RAB3A, SLC17A8, OPRD1, SVOP

Column: 41380_2022_1621_MOESM2_ESM.xlsx-S1-gene_sets-SYNGO_postsyn_ribosome
Caption: All **1**  Supplementary tables
Genes (70): RPL28, RPL29, RPL27, RPL7A, RPL4, RPS14, RPL23, RPS6, RPS28, RPL36A, RPL7, RPS10, RPS20, RPL27A, RPL22, RPL36, RPL12, RPS15, RPS15A, RPLP2, RPL13A, RPL18, RPL13, RPL30, UBA52, RPS3A, RPS12, RPS23, RPS17, RPL34, RPSA, RPL5, RPS9, RPS2, RPL10, RPS16, RPS27A, RPS8, RPL14, RPLP1, RPS11, RPS26, RPL9, RPL26, RPS24, RPL17, RPS21, RPL21, RPL23A, RPL35, RPL15, RPL38, RPL35A, RPS5, RPL37, RPL37A, RPL10A, RPL8, RPL24, RPL11, RPS3, RPS19, RPS27, RPL32, RPS7, RPS18, RPL31, RPS13, RPLP0, RPL6

Column: 41380_2022_1621_MOESM2_ESM.xlsx-S1-gene_sets-SYNGO_presyn_ribosome
Caption: All **1**  Supplementary tables
Genes (52): RPL10A, RPL8, RPS16, RPL14, RPL13A, RPS11, RPL24, RPL12, RPS10, RPS27A, RPL26, RPL13, RPS24, RPS12, RPL9, RPL5, RPL37, RPL23, RPS14, RPL27A, RPL7, RPL22, RPLP0, RPL38, RPS27, RPL28, RPL7A, RPL29, RPL27, UBA52, RPS28, RPL23A, RPL35A, RPL36, RPL4, RPS15A, RPL32, RPS13, RPL6, RPL37A, RPS5, RPL11, RPL17, RPS6, RPL10, RPLP2, RPL34, RPL18, RPS26, RPL35, RPL36A, RPL15

Column: 41380_2022_1621_MOESM2_ESM.xlsx-S1-gene_sets-PIxexPFC1
Caption: All **1**  Supplementary tables
Genes (332): KIAA1549, PCSK2, NECTIN3, KPNA1, RTN4RL1, ADD2, KCNH3, GRIA2, KCNB1, CNKSR2, SLITRK1, TOX, ATP2B1, RAB11FIP4, GRIN2A, KCNJ4, PRKAG2, ELAVL4, CHD5, STRBP, DYNC1LI1, SEMA3A, CAMK1D, HIVEP2, DUSP6, SULT4A1, SCN2A, RTN4R, HECW2, SCN8A, LINGO1, JAG2, CACNG2, REEP1, DGKI, GABBR2, PTPRD, SH3PXD2A, SPTBN4, TBR1, SCAI, GDA, ARHGAP32, RNPS1, UTP14A, DPF1, PTCHD1, MRTFB, CUX2, HCN1, SLC29A1, BMAL1, DCC, KIF5C, SRGAP3, KLHDC3, SLC25A14, HSPH1, ACVR1B, MAST1, FAM171A2, PPP1R16B, GLS, PIAS2, MYO5A, SEMA6D, MYT1L, SYCP2, KCNK12, ARHGAP26, ARHGEF17, R3HDM2, LZTS3, BSN, FRMPD4, NTNG1, AAK1, SLC12A5, JPH4, EPB41L4B, KLHL29, FBXO41, MET, TCFL5, SPATS2, KIF3C, HERC1, LRRTM3, GPATCH8, PRKCB, TAMALIN, GABRB3, REPS1, SATB1, EFNA5, RNF144A, EPHB2, SEC24C, GRIA3, KIF5A, BRSK2, CUL9, FOXP1, MYH10, NPLOC4, UNC5D, NPTN, RUNX1T1, SYT7, CSMD1, ONECUT2, DLGAP2, CACNA1B, RBFOX3, PTPN4, ITPR1, PRKAR2B, CACNA1A, PTK7, MICAL3, BRSK1, ETV5, SATB2, EVL, NNT, DMTN, MTMR12, CAMK2A, HECW1, BABAM1, ZER1, CACNA1C, FAM131B, GABRD, BRINP2, COL12A1, CRACDL, LAS1L, CIT, TRERF1, STMN2, RAP1GAP2, COL11A1, MED12L, PDE4D, PIK3R1, LDB2, YEATS2, OSBPL6, PLAG1, FAT3, KCNH4, WNK2, TMEM131L, FAXC, TRAPPC8, MAST3, SYP, FGF17, CACNA1I, RBFOX2, RARB, PLCB1, NOL6, PACS1, ACTN2, OLFM1, CELF5, RPS6KA3, TAF5, NEGR1, XKR6, STXBP1, FBXW7, NEDD4L, GPHN, ADAM23, HDAC9, L3MBTL3, PKD1, EPB41L2, LZTS1, AKAP6, GRM7, CELF4, MLLT10, L1CAM, GPRASP2, CHRM3, STXBP5L, ARK2C, PAK5, RASGRF1, FBXL16, INPP4A, CDK5R1, NMNAT2, ATG16L1, HDAC4, GRM5, NR3C1, KANSL3, PAK3, LMTK2, RTN1, LDB1, OTUD7A, DIAPH1, ELAVL2, PPP6R1, HTT, ADGRL2, RAB6B, BICDL1, ATP2B2, PLXNA1, ROCK2, SVOP, FCHO1, HIC2, TRIM46, PTPRK, RORB, ZNF496, ARHGEF12, SLC17A7, SLC39A10, ATXN7, PRDM2, FGF9, SCN3A, TSPAN5, ATRNL1, KCNC1, HLF, CYRIB, NEMP1, PACSIN1, GABRA1, KCNMA1, PRPS2, KCNA4, KALRN, PLXNC1, PLEKHA5, PRICKLE1, JMJD1C, PLXND1, CELF2, CDKL5, STXBP5, UNC79, GCNA, NWD2, ACTR2, CACNA1G, HPRT1, PRMT8, KCNQ5, ASXL3, CEP170B, ZNF827, B4GALT6, PITPNM3, NRXN1, EPHA4, OGT, CACNG3, RANBP9, DLGAP1, PDZRN3, POU2F2, DCLK1, SLC41A2, UNC5A, DOCK3, KCNA2, FOXP2, RIMS2, PCLO, NOL4, EYA3, SSBP3, PTPRT, CYP46A1, CSRNP2, COL6A1, TRAF3, ADGRB3, MEMO1, MPPED2, CAMSAP3, TSHZ2, INTS6L, NXF1, GRAMD4, TSHZ3, DLG5, CDC40, TRIM9, PLAGL1, THRB, HIVEP1, TMEM132D, MCF2, RIMS1, BRPF3, ACTN1, NLK, MDGA2, UNC13A, CNTNAP5, HOMER1, DNM1, ERC2, BEGAIN, INTS15, BCL11A, RBFOX1, MAN1A2, AGAP2, HECTD4, TIPRL, RYR2, NPAS2, STEEP1, STX1A, CPEB1, DLG1, ADCY1, SEPTIN11, KCNV1

Column: 41380_2022_1621_MOESM2_ESM.xlsx-S1-gene_sets-PIxexPFC2
Caption: All **1**  Supplementary tables
Genes (291): TBR1, HMGXB3, BCL11A, EPHA4, UNC79, UNC5D, MPPED2, RIC8B, GABBR2, GCNA, SYP, UBE4B, XKR6, PLAGL1, KCNH3, GRIA3, RAB11FIP4, STX1B, GRM7, KCNQ5, KANSL3, ASXL3, RTN4R, INF2, FAM171A2, ARHGEF12, CUX2, SCN3A, ITPR1, HOMER1, STX1A, CUL9, MICAL3, DNAJC2, SLC12A2, SLC12A5, RANBP2, KALRN, INTS6L, TOX, YEATS2, ATXN7, RARB, REEP1, NTNG1, NEGR1, MRTFB, GABRB3, EPB41L4B, SLC41A2, RUNX1T1, SATB1, DCLK1, BRPF3, PRDM2, PRICKLE1, TRAPPC8, SPATS2, PTPN4, HIVEP1, CELF2, CSMD1, GLS, AGAP2, NPLOC4, GRIA2, CACNA1G, GAPVD1, SARNP, ARID5B, FOXP2, ATP6V0A1, HIC2, BRINP2, SEPTIN11, NR3C1, PDE4D, EFNA5, DIAPH1, MAP3K12, SVOP, FGF17, PRKAR2B, SEMA3A, PPRC1, MYH10, PDZRN3, PKNOX2, STMN2, OSBPL6, ATL1, ELAVL4, TWF2, GABRD, L1CAM, SYT14, SYT7, TMEM131L, KIF3C, TIPRL, DPP10, SLC39A10, LINGO1, TSHZ3, CORO1A, PTCHD1, HECTD2, ATP2B1, CACTIN, RASGRP1, PLEKHA5, COG3, FBXW7, GCLM, TAF5, MYO5A, RYR2, GJC1, SYCP2, WDR44, GPRIN1, RIMS2, FCHO1, DCC, NTRK3, DLGAP1, COL6A1, PKD1, DGKI, CIT, PAXIP1, UNC13A, ZNF827, DOCK3, PPM1A, LZTS3, STT3B, GRAMD4, RABGAP1, GTF2H1, ONECUT2, R3HDM2, RNF144A, FAM131B, PITPNM3, KIF5A, ADD2, SAP130, PAK5, MCF2, PTPN2, FAXC, GDA, PRMT8, SMARCB1, SATB2, PIM2, HCFC2, ARHGEF7, KCNB1, COL12A1, KCNV1, TCFL5, DNAJC11, CYRIB, RORB, PCSK2, ZNF496, STRBP, SCN2A, ACTN1, LDB1, LRFN3, OTUD7A, CUL4A, HMGCR, LIN52, ADGRB3, PRR14L, BICDL1, L3MBTL3, CRACDL, SEMA6D, TRIM9, FAT3, STXBP5L, RBM4, ACTR2, LZTS1, RIMS1, PPP1R7, PIK3R1, PACSIN1, CAMK1D, ROCK2, CACNA1A, BMAL1, CHRM3, ATP2B2, INPP4A, SUGP2, PPP1R16B, ARHGAP32, UNC5A, LRRTM3, HERC1, SKP2, CDKL5, GRIN2A, TAMALIN, ADAM23, ARHGEF2, ANKRD50, PLCB1, RNPS1, WSB2, NSD2, ATP13A3, NWD2, FAM135B, NLK, TBCEL, ADCY1, DLG1, HECW1, CACNA1D, MAN1A2, PDE4A, KLHDC3, ZER1, EVL, ATG16L1, ATG5, HECW2, ERC2, GPATCH8, MED12L, PTPRK, NEDD4L, HECTD4, GSE1, SLC8A1, ADCY9, CACNA1B, PTPRT, PRKCB, FBXO41, CHD5, NEUROD2, ARK2C, FGF9, NOL6, ACVR1B, LDB2, ATRNL1, SLC29A1, DNAJC14, DLGAP2, RCOR3, DMTN, STK40, ZC3H7B, KCNMA1, KCNH4, NISCH, EPHB2, MAST1, STXBP5, GRIK3, AMIGO1, HDAC4, FBXW2, POLR1A, ARHGAP26, SCAI, EPB41L2, NPAS2, TRAF6, THRB, ZNF654, PLXND1, COL5A2, CUX1, KCNA2, PRKAG2, RAP1GAP2, PACS1, PHF23, CELF5, STXBP1, CSTF2
